Paper: PMC10191743
Gene lists read by software from the paper's tables and supplementary files (Rummagene). Names were converted to human gene symbols, whatever the organism studied; row order is not kept.

Column: 1317998.f1.docx-2-Up_genes_n_237
Caption: Supplementary Figure 1: allergic rhinitis samples reveal two subtypes using consensus clustering. Supplementary Figure 2: expression of transcription factors is correlated with the enrichment score of immune response. Supplementary Figure 3: differences in expression of transcription factors across the subtypes. Supplementary Table 1: list of information used in rhinitis analysis. Supplementary Table 2: primers used for cloning and qRT-PCR. Supplementary Table 3: list of differentially expressed genes (DEGs) between the HC and AR samples. Supplementary Table 4: list of information used in immune cell signature  Click here for additional data file
Genes (236): ADAM8, ADAMTS9, ADAMTSL3, ADM2, AKAP12, AKAP5, ALOX15, AMN, ANO1, ARFGAP3, ARHGAP10, ASPH, ATG16L1, ATP12A, B3GNT6, BACE2, BCAT1, BCL2L15, BMAL2, BTK, CA2, CACNB4, CD274, CD44, CD69, CDC37, CDC42EP2, CDC42EP5, CDH23, CDH26, CEACAM21, CEP72, CHDH, CISH, CLCA1, CLEC10A, CMYA5, COX6B2, CPA3, CPA4, CST1, CSTA, CTSC, CYTIP, DEFB1, DGKD, DGKI, DISP1, DNAJC1, DNAJC12, DOK1, DPP4, DPYD, DPYSL3, DQX1, DSE, EIF4E3, ELOVL5, ELOVL7, ENDOD1, ENTPD6, EPHA4, EPS8L1, FADD, FAM110C, FAM50A, FBN2, FETUB, FGFBP1, FGL2, FOXA3, FUT3, GALE, GALNT5, GALNT7, GAPT, GATA2, GCNT2, GCNT3, GCNT4, GJB5, GNA15, GNE, GNLY, GPR183, GSDMC, GSN, HAS3, HBEGF, HDAC9, HDC, HES4, HK2, HK3, HPCAL1, HRH1, HS3ST1, ICA1, IFIH1, IL33R, IL3RA, ILK, ISG15, ISG20, ITLN1, KCNE3, KCNK6, KDELR3, KLF4, KLHL5, KRT23, LBH, LDHA, LOXL3, LRRC31, LRRC8D, LSP1, LYSMD3, MAP3K8, MDFI, MICA, MLKL, MS4A2, MTHFD2, MYO3A, NEK6, NFIL3, NOD2, NOS2, NRXN3, NTRK2, NTS, OAS1, OASL, OSTC, P2RX4, P2RY6, PCSK6, PDE10A, PFKP, PHLDB2, PIP5K1A, PLAUR, PLEKHN1, PLGLB1, PMM2, POSTN, PPM1K, PPP1R3D, PREB, PROCR, PRTFDC1, PSMD13, PTGS1, PTHLH, PTPRB, PTPRH, PXDN, PYCR1, RAB12, RABAC1, RANGRF, RELT, RGS1, RGS10, RGS19, RGS7BP, RIGI, RIPK2, RNF19B, RTKN2, S100P, SACK1D, SAMSN1, SAT2, SCIN, SDC2, SDF2L1, SEC11C, SEC14L1, SEC24D, SEMA7A, SERPINB10, SERPINB13, SERPINB2, SERPINB4, SERPINB8, SERPINE2, SERTAD1, SH2D1B, SH2D3C, SHC2, SIGLEC10, SLC17A5, SLC18A2, SLC22A16, SLC39A8, SLC6A14, SLC7A1, SLC9A3, SNTG2, SPDEF, ST3GAL4, ST6GAL1, STARD5, STXBP2, SULT1C2, SYCP2, TFF1, TFF3, THBS1, TIMP1, TMBIM1, TMEM71, TMPRSS2, TMSB4Y, TPSAB1, TRIM47, TRPM6, TTPA, TXNDC5, UGCG, UPK1B, USE1, USP15, VAMP5, VPS37B, VWF, WDR45, WSB2, XKR6, YRDC, ZFAND2A, ZMAT4, ZNF467, ZNF587

Column: 1317998.f1.docx-2-Down_genes_n_197
Genes (197): A2M, AADAT, ABCA4, ABCC3, ACOX2, ACSS3, AHNAK, AKR1C1, AKR1C3, ALDH3A1, ALDH5A1, ANK3, ANKH, ANKS1B, AP3B2, APCDD1, AR, ARSD, ARSG, ATL1, ATP2B4, ATP6V0A4, ATXN1, B3GALT5, BBS2, BCAM, BCL2L11, BHLHE41, BSN, C3, CA8, CABYR, CACHD1, CACNA2D3, CCDC3, CCDC80, CDCA7, CDH11, CHL1, CHST3, CLCN4, CLSTN1, CLTCL1, CMBL, COL12A1, CRY2, CSRNP3, CYB5A, CYP24A1, DCLK1, DDIT4L, DHCR24, DMBT1, DSEL, DTD1, DTX4, DUSP4, ECM2, EDIL3, EGFR, EHHADH, ENAH, EPDR1, EPHA7, EPHX1, ERLIN2, ESD, F5, FAM107A, FBN1, FKBP5, FKBP9, FN1, FZD3, GATM, GCLC, GEM, GLG1, GLI3, GPLD1, GPM6B, GPX3, GRIK2, GSTA2, GSTM1, GSTM3, HEY1, HEY2, HGD, HLF, HSPBAP1, HTRA1, IL20RA, IP6K3, ITPR1, KBTBD11, KBTBD3, KDM3B, LDOC1, LEF1, LRIG3, LRP1, LRP1B, MACROD2, MAGEE1, MANSC1, MAOB, MCTP1, MFAP3L, MMP2, MSH2, MTR, MUC5B, MYH10, MYLK3, NFIB, NHS, NID1, NLRP2, NRCAM, NSUN7, NUDT4, NUDT6, OVGP1, PANK1, PAPPA, PBX1, PCDHB1, PCDHB11, PCDHB4, PDE5A, PDE7B, PEBP1, PGBD1, PKD1L3, PLCB2, POLR1B, POR, PPP3CB, PRKDC, PRPF8, PSCA, PTCH1, PTPRF, RBMS3, RGS5, RHOBTB3, RNF128, RPA1, RPS6KA6, SCPEP1, SELP, SGCB, SHMT1, SIK2, SLAIN1, SLC13A2, SLC16A12, SLC23A2, SLC25A12, SLC25A36, SLC26A7, SLC6A15, SLIT2, SMC1A, SNRNP200, SNTB1, SORBS2, SORT1, SPARC, SPOCK3, SPRY1, SSPN, SULT1E1, SUMF1, SVOPL, TAS2R43, TDRD1, TET1, TFAP4, TMEM14A, TMEM37, TMEM47, TNFSF4, TOX, TRAM1L1, TRIM36, TTC28, TUT1, UBE2H, USP6, WDR17, WDR7, WFDC6, WNT5A, ZFP36L1, ZRANB3

Column: 1317998.f1.docx-3-Monocyte
Genes (70): AP1S2, ASAP1, BHLHE41, CASP1, CCL24, CCRL2, CD1D, CDK5RAP2, CLEC5A, CTSD, CTSL, CXCL1, CXCL3, CXCL5, CYBB, DUSP6, EREG, GJB2, GNA15, GPR84, GSDME, HBEGF, HS3ST3B1, IER3, IL19, IL1A, IL1B, IL1RN, IL24, IL36G, IL3RA, IL6, INPP5B, IRAK2, KLF10, LRRFIP1, MMP1, MMP14, MMP19, MMP9, MPEG1, MS4A6A, MTF1, NPC1, NRIP3, PFKFB3, PLAUR, PLD1, PLD3, PPBP, PPIF, PRAM1, PTX3, RPEL1, SERPINB2, SERPINB7, SERPINB9, SGPP2, SLC28A3, SLC31A1, SLC3A2, SNX9, SRC, TCIRG1, TFPI2, TMEFF1, VCAN, ZEB2, ZFYVE16, ZP3

Column: 1317998.f1.docx-3-Dendritic_cell
Genes (56): ABTB2, ADAM12, ALOX15, ARHGAP22, BLOC1S6, CBR3, CCL13, CCL17, CD1A, CD1B, CD1E, CD86, CHST7, CLIC2, CNOT10, CRLF2, CXCL11, DCANP1, EHD4, FSCN1, GRSF1, H6PD, HLA-DRB3, HLA-DRB4, HMG20B, HMOX1, IFI6, IFIH1, IFIT1, MMP12, MOB1B, MTG1, MX1, N4BP2L1, NAGPA, NECTIN2, NFXL1, NR4A3, NT5C3A, NUB1, NUP62, OAS1, PDCD1LG2, POGLUT1, RAB30, RAB9A, RASSF4, SLC27A3, SLCO5A1, SPRED2, SRGAP2, TBC1D13, TRAFD1, TTYH2, UBD, USP18

Column: 1317998.f1.docx-3-NK_cell
Genes (16): CD244, CHST12, CLIC3, IVNS1ABP, KIR2DL1, KIR2DL2, KIR2DL4, KIR2DS2, KIR2DS5, KIR3DL1, KIR3DL2, KIR3DS1, KLRF1, PTGDR, TGFBR1, YPEL1

Column: 1317998.f1.docx-3-T_cell
Genes (66): ASPM, ATAD2, AURKA, BCL11B, CAMK4, CCNA2, CCNB1, CCNB2, CD3D, CD3E, CD3G, CD5, CD6, CD8A, CD8B, CDCA2, CDCA5, CPO, CTLA4, CXCR6, DEPDC1, DGKA, DHX33, DNAJB1, DUSP2, EGLN3, GPR15, GZMK, H2AX, HAUS1, HDGFL3, HMMR, ICOS, IL17F, IL22, IL9, INPP4B, KIF14, LAG3, LDLRAP1, LEF1, LEPROTL1, LRRN3, MELK, MIS18A, MKI67, MTFR2, MTHFD1L, NDFIP2, NSMCE3, NUF2, PAICS, PRC1, RRM1, TCF7, TOP2A, TPX2, TRA, TRAT1, TRIM59, UBE2C, UBE2S, UBE2T, ZBED2, ZNRF1, ZWINT

Column: 1317998.f1.docx-3-B_cell
Genes (70): ALG5, AMPD1, B4GALT3, BANK1, BCL11A, BLK, BLNK, BMP8B, CD19, CD79A, CD79B, CPNE5, CXCR5, DDOST, DTNB, EAF2, EDEM2, EIF2AK3, ELL2, ERN1, EZR, FBH1, FCRL1, FCRL2, FCRL5, FCRLA, FKBP11, GNG7, GPRC5D, HSPA13, JUN, KDM5D, KLF6, LZTFL1, MAN1A1, MANEA, MT-ND6, MYDGF, NGLY1, NIBAN3, NLRP7, OSBPL10, PAX5, PDIA4, PLPP5, PNOC, POU2AF1, QRSL1, RALGPS2, RPN1, SCFD1, SEC24A, SEC62, SPATS2, SPIB, SSR1, STAP1, TCF3, TCL1A, TLR10, TNFRSF13C, TNFRSF17, TRAM1, TRAM2, TXNDC5, UBE2G1, UBE2J1, VCPKMT, VPREB3, WNT10A

Column: 1317998.f1.docx-3-Multiple
Genes (179): ACAP1, ACAP2, ACAT2, ACTR2, ACTR3, ADA2, ADAM19, ADAM8, ADCY7, AGO2, AGPS, AKAP13, AKNA, ALG2, ALOX5, ANKRD13A, ANP32A, APBB1IP, APOBEC3G, ARF6, ARHGAP15, ARHGAP25, ARHGAP9, ARL2, ARPC5, ARRB2, ASF1B, BACH1, BAZ1A, BCL11A, BCL2, BCL2L11, BCL6, BIN2, BIRC3, BLOC1S4, BMAL2, BRD2, BRIP1, BTN3A2, BUB3, C11orf21, C1D, C21orf91, CALHM6, CAMP, CANX, CAP1, CASP2, CASP3, CASP8, CBL, CBX5, CCL1, CCL20, CCL3, CCL4, CCL5, CCL8, CCNY, CCR1, CCR2, CCR5, CCR7, CCT2, CD164, CD1C, CD300A, CD37, CD38, CD44, CD48, CD52, CD53, CD55, CD58, CD74, CD82, CD83, CD84, CDC42, CDC50A, CDC5L, CDK6, CDKN2D, CELF2, CFLAR, CHORDC1, CHST11, CHST15, CHST2, CKAP4, CKLF, CLEC2B, CMTM8, CNOT6L, CORO1A, COTL1, CR1L, CRLF3, CRTAM, CSF1, CSF2, CSF2RB, CSK, CSNK1G1, CST7, CTSC, CTSS, CUL1, CX3CR1, CXCL10, CXCL11, CXCL9, CXCR4, CYBA, CYLD, CYRIB, CYSLTR1, DAPP1, DDHD1, DDX17, DDX39A, DEDD2, DEF6, DEFA3, DENR, DHX36, DNAH3, DNAJC3, DNMT1, DOCK10, DOCK2, DOCK8, DPH3, DUSP4, DUSP5, DYNC1H1, DYRK2, EAF1, EDEM3, EED, EGLN1, EIF2S3, EIF5, GLIPR2, GPANK1, GPATCH2L, GPR183, HERC5, IFI44L, KCTD20, LRRC8C, MARCHF7, MIF4GD, MIS18BP1, MOB1A, MRTO4, NIP7, NUS1, RCBTB2, RHOH, RIPOR2, RNF34, RSAD2, RUBCNL, S1PR4, SASH3, SINHCAF, SLC44A1, STK17B, SYNRG, THEMIS2, TIGAR, TPP1, TRMT6, TSC22D3, TSEN15, YPEL5

Column: 1317998.f1.docx-3-Lymphocyte
Genes (190): ADGRG5, ANP32E, APOBEC3A, APOBEC3F, ARL4C, ARPC5L, ASXL1, ATAD2, ATM, BACH2, BATF, BCL11B, BHLHE40, BTLA, BTN3A2, BTN3A3, BUB3, BUD23, C1QBP, CARD11, CBLB, CBX3, CCDC167, CCDC88C, CCND2, CD160, CD2, CD247, CD27, CD69, CD7, CD96, CDC25B, CDK6, CDT1, CENPH, CENPK, CEP128, CHEK1, CHST12, CISH, CKS2, CTSW, DDX21, DEFA4, DIP2A, DKC1, DNAJC1, DUT, EOMES, EPC1, FANCD2, FASLG, FBXO5, FCMR, FCRL3, FEN1, FUS, GIMAP5, GLCCI1, GMPPB, GNG2, GNLY, GPR174, GPR18, GTPBP4, GZMA, GZMB, GZMH, GZMM, HAUS6, HELLS, HMGB1, ICAM2, IFI16, IFNG, IKZF3, IL2RB, IL32, ITGB7, ITK, ITPKB, KIF2C, KIR2DL1, KLF12, KLRB1, KLRC3, KLRC4, KLRD1, KLRG1, LCK, LIF, LTA, LY9, LYAR, MAD2L1, MAP4K1, MCM10, MCM2, MCM6, MCM7, MCOLN1, MED23, MGAT2, MRTO4, MYBL1, NCR3, NDFIP2, NFATC3, NIFK, NKG7, NLRC3, NOP58, NUDT21, NUSAP1, P2RX5, PA2G4, PAICS, PAPOLA, PASK, PCLAF, PCNA, PDK1, PHF19, PIM2, POLR1B, PPP1R2, PPP4R3A, PRDM2, PRF1, PRKCH, PRKCQ, PRKX, PRSS1, PTGDR, PTPN4, PTPN7, PTPRCAP, PTTG1, RACGAP1, RASA2, RASGRP2, RFC4, RIOK1, RNF125, RORA, RPA3, RPIA, RRM2, S1PR5, SAMD3, SDF2L1, SERBP1, SGO2, SH2D2A, SLC7A5, SMC2, SMC4, SNRPA1, SOS1, SP100, SP4, SRSF2, SSR1, STAT4, STIP1, STT3A, SUN2, SYNE2, SYNRG, TAF4B, TBX21, TCF19, TCF3, TIFA, TMC6, TMC8, TNFRSF18, TOP2A, TRMT6, TYMS, UHRF1, WDR4, XCL1, XCL2, ZAP70, ZBP1, ZC3HAV1, ZNF101, ZNF367

Column: 1317998.f1.docx-3-Neutriphil
Genes (35): ABTB1, AMPD2, CCR3, CDA, CLC, CMTM2, CREB5, CTBS, CXCR2, FAM53C, FCGR2B, FCGR3B, FFAR2, FPR2, FRAT2, GPR27, HSPA6, KRT23, MBOAT7, MPPE1, MSRB1, NCF4, NRBF2, PHC2, PROK2, RALB, RNF141, SEC14L1, SLC25A37, STX3, TSEN34, TSPAN16, VMP1, VNN2, XPO6
